Paper: PMC7321527
Source: Rummagene, which extracts columns of genes from supplementary tables. Genes are given as human symbols even where the study used another organism, and not in the table's order.

Column: OMCL2020-4045674.nxml--Antibodies
Caption: independently carried out 3 times, and the information regarding the antibodies are summarized in **Table 1**  Information of antibodiesUFL1BAXBCL2Cleaved caspase 3Cyclin D1CSN2ACACAFASNGAPDHGoat-IgG RabbitAlexa Fluor 647-conjugated Goat Anti-Rabbit IgG (H+L)
Genes (7): GAPDH, CSN2, UFL1, FASN, BCL2, BAX, ACACA
